Paper: PMC11884337
Gene lists read by software from the paper's tables and supplementary files (Rummagene). Names were converted to human gene symbols, whatever the organism studied; row order is not kept.

Column: JKCVHL-12-012.nxml-Table_3-Genes
Genes (10): SEMA6A, SMOC2, TAPBP, OGN, BCL11A, NTN5, SEL1L3, SKA3, ADCY4, CCL23
